Paper: PMC11791079
Source: Rummagene, which extracts columns of genes from supplementary tables. Genes are given as human symbols even where the study used another organism, and not in the table's order.

Column: 41598_2025_Article_88163.nxml-Table_1-Labels; 41598_2025_Article_88163.nxml-Table_2-Class_Labels
Genes (10): C2, PLAC8, C7, C9, C4A, C12orf57, C5, C3, SUPT20H, C6
